Source: Rummagene, which extracts columns of genes from supplementary tables. Genes are given as human symbols even where the study used another organism, and not in the table's order.

Genes (11): ASXL1 BCOR DNMT3A FLT3 IDH1 KRAS NPM1 RUNX1 SRSF2 TET2 WT1
Column: ActaDV-103-18284.nxml--N_16
Caption: **Table III**  Cytogenetic and molecular analysis of acute myeloid leukaemia associated with Sweet syndrome (n = 16)De novoArising from myelodysplastic syndromeNormal, Other karyotypes not included in the other 2 groupsComplex*, Inv(3)(q21q26), del(7q)Number of disease-associated mutation, median (range)Specific mutations**ASXL1BCORDNMT3AFLT3IDH1KRASNPM1RUNX1SRSF2TET2WT1

Paper: PMC10753595
